Source: Rummagene, which extracts columns of genes from supplementary tables. Genes are given as human symbols even where the study used another organism, and not in the table's order.

Genes (55): ZNF263 EHF IRF1 ELF1 SULT1A1 NFATC2 NHLH1 CREB1 FEV ELK4 EGR2 FOXO3 SPIB MEF2C CTCF JUND FOXP1 FOXF2 FOXH1 NFYC STAT3 STAT1 SP1 USF1 FOXI1 CAD FOXG1 FOXP2 GABPA E2F4 CDX2 ELK1 FLI1 NFYA EGR1 E2F6 SP2 TBP JUN RBPJ NFIL3 TOR1A FOXA1 ELF5 YY1 KLF5 FOXO1 HLF CST6 FHL1 FOXD1 SRY NFYB USF2 E2F3
Column: 13059_2015_696_MOESM1_ESM.docx-3-Transcription_Factor

Genes (34): TCEA1 RBM22 PLK1 PPM1G RFC3 SMC3 DHX40 CDC5L ZMYM2 WDR70 WDR36 SART3 LIN54 PSME3 PHF6 CHAF1A LIN9 KIF4A PWP2 DDB1 NME2 GTF2B UBQLN2 PIK3R2 TNPO1 SUGT1 PAF1 FOXM1 LIN52 SNW1 TPX2 ZMYM4 NLE1 UHRF1
Column: 13059_2015_696_MOESM1_ESM.docx-5-Unnamed_1

Paper: PMC4492089
